Paper: PMC11080873
Source: Rummagene, which extracts columns of genes from supplementary tables. Genes are given as human symbols even where the study used another organism, and not in the table's order.

Column: JEX2-2-e98-s002.docx-1-Protein_Symbol
Genes (29): A2ML1, ALDOA, ALOX12B, ARG1, ATRN, CALML5, CEP290, CRTAC1, CSTA, DSG1, EMD, FLG2, HMGB1, LAMA2, LCN1, MASP1, MT-CO2, PRRC2C, PTPRG, SDF4, SDR9C7, SERF2, SFTPB, SFTPD, TLN1, TPP1, TXN, UTP14C, VWF
